Paper: PMC5267325
Source: Rummagene, which extracts columns of genes from supplementary tables. Genes are given as human symbols even where the study used another organism, and not in the table's order.

Column: v1.xml-Table_2-Gene_Symbol
Genes (35): AHRR CDC42BPB CELF1 CTTN CYTH4 EDC3 EEIG1 FBLN7 FBRSL1 FBXO5 HIVEP3 HLA-DMA MECOM MGAT3 NADK NDE1 NT5C1A PDLIM7 PLD6 PRF1 PRICKLE2 RARA SGIP1 SH2D7 SIK3 SKI SLC20A1 SLC43A2 SORBS1 SRSF10 TRAF2 TRAF7 ZFAND2B ZNF267 ZNRF1

Column: v1.xml-Table_3-GeneSymbol
Genes (11): AHRR ATP9A EVC F2RL3 GNG12 HNRNPA1 LRP5 MYO1G PRSS23 RARA VARS1

Column: v1.xml-Table_4-Gene_Symbol
Genes (16): AGPAT4 AHRR APBA2 CCL25 ECEL1 F2RL3 GFI1 GNG12 MACROD2 MAD1L1 NDE1 PRRT1 PRSS23 RARG TIAM2 TLR9
